Paper: PMC10657128
Source: Rummagene, which extracts columns of genes from supplementary tables. Genes are given as human symbols even where the study used another organism, and not in the table's order.

Column: 12885_2023_Article_11550.nxml--Gene_expression_status
Caption: chemotherapy, and targeted therapy were associated with OS (all P < 0.05, Supplemental Table S**1**)  Analysis of the association between CST genes and the risk of death in The Cancer Genome Atlas gastric cancer cohort (n = 351)CST1LowHighCST2CST3CST4CST5CST6CST7
Genes (7): CST1, CST2, CST3, CST4, CST5, CST6, CST7
